Paper: PMC7595194
Gene lists read by software from the paper's tables and supplementary files (Rummagene). Names were converted to human gene symbols, whatever the organism studied; row order is not kept.

Column: 41419_2020_3126_MOESM2_ESM.docx-0-Primers_1
Caption: a Light Cycler 480 system (Roche). The PCR primers are listed in Supplementary Table **1**  Supplementary Table
Genes (7): CCL2, CCL5, CXCL1, CXCL2, CXCL3, CXCL8, GAPDH
